Paper: PMC13729617
Gene lists read by software from the paper's tables and supplementary files (Rummagene). Names were converted to human gene symbols, whatever the organism studied; row order is not kept.

Column: ZEPT_A_2748196_SM8303.docx-2-S28
Genes (15): PSMD1 RPS13 RPS15 RPS16 RPS17 RPS18 RPS19 RPS20 RPS21 RPS23 RPS24 RPS25 RPS26 RPS27 RPS5
